Source: Rummagene, which extracts columns of genes from supplementary tables. Genes are given as human symbols even where the study used another organism, and not in the table's order.

Genes (23): AKT1, CASP1, CDKN1B, INSR, IFNG, ICAM1, FAS, BCL2, STAT3, CASP3, CCNA2, PLAT, IKBKB, GPT, SELP, IL4, IL1B, F7, SOD1, SELE, VEGFA, MMP9, ADRB2
Column: tp-11-09-1534.nxml--Targets
Caption: action targets include CXCL8, CXCL10, CCL5, CXCL2, CCL20, CCR5, CXCR4, CCL19, CCR7, and CXCR3 (**Table 2**)  Topological property parameters of key targets in the treatment of mesenteric lymphadenitis by Ginseng-GegenCXCL8CXCL10CCL5CXCL2CCL20CCR5CXCR4CCL19CCR7CXCR3

Paper: PMC9561513
